Gene lists read by software from the paper's tables and supplementary files (Rummagene). Names were converted to human gene symbols, whatever the organism studied; row order is not kept.

Genes (245): A2M, ACTA2, ACTG1, ACTRT1, AFP, AHCY, ANP32B, APOA1, APOA4, APOB, APOC3, APOE, APRT, ARCN1, ARF3, ARF4, ATP1A1, BSG, BUB3, C3, C9, CAD, CCT2, CCT3, CCT4, CCT5, CCT6A, CCT7, CCT8, CD81, CDK1, CKMT1A, CLTA, CLTC, COL18A1, COL4A2, COL6A1, COPA, COPB2, COPE, COPG1, COPZ1, CPN1, CXADR, DARS1, DDX17, DDX3X, DDX3Y, DENND10, DES, DHX9, DYNC1H1, EEF1A1, EEF1G, EEF2, EIF3A, EIF3B, EIF3C, EIF3D, EIF3E, EIF3F, EIF3H, EIF3I, EIF3L, EIF4A2, ELOB, ENAH, EPRS1, EZR, F5, FASN, FBLN1, FGB, FLNA, FN1, FXR1, GAPDH, GFPT1, GSN, H2AC12, H2AX, H2BC3, H2BC9, H3C15, H4C1, HBA1, HDAC2, HEATR3, HNRNPH2, HNRNPK, HNRNPL, HNRNPU, HSP90AA1, HSP90AB1, HSPA1B, HSPA1L, HSPA5, HSPA8, IARS1, IGF2BP1, IGSF8, IMPDH2, ITIH1, ITIH2, ITIH3, JAM3, KHDRBS1, KPNA2, KPNB1, LAMB1, LAMC1, LARS1, LGALS3BP, LUM, MARCKS, MARCKSL1, MATR3, MLF2, MTHFD1, MVB12A, MYH10, MYH9, MYL12A, MYL6, NAP1L1, NAP1L4, NONO, NUCLEOLIN, PABPC1, PABPC4, PARP1, PCBP2, PDCD6IP, PFN1, PGM1, PHGDH, PKM, PRKDC, PRMT5, PRSS3, PSMC2, PSMC3, PSMC5, PSMC6, PSMD1, PSMD11, PSMD2, PSMD3, PTGFRN, RAB1A, RAB7A, RACK1, RAN, RARS1, RBBP4, RBM8A, RNPS1, RPL12, RPL13, RPL14, RPL15, RPL18, RPL19, RPL21, RPL27, RPL28, RPL4, RPL5, RPL7, RPL7A, RPL8, RPL9, RPLP1, RPLP2, RPS11, RPS14, RPS16, RPS17, RPS18, RPS19, RPS2, RPS20, RPS24, RPS25, RPS26, RPS28, RPS3, RPS4Y1, RPS5, RPS6, RPS8, RPSA, RUVBL1, RUVBL2, SCAMP3, SDCBP, SERPINA7, SERPINF1, SET, SF3B1, SF3B3, SF3B4, SF3B6, SFPQ, SLC1A5, SLC2A1, SMC3, SND1, SNX18, SRSF1, SRSF6, SRSF7, ST13, TBR1, TCP1, TFG, TFRC, THBS1, THBS2, THBS3, TLN1, TNPO1, TPP2, TRA2A, TRA2B, TRIM26, TUBA1C, TUBA4A, TUBB, TUBB2B, TUBB4B, UBA52, UBAC2, UBTF, UPF1, VAMP2, VCP, VIM, VLDLR, VPS37B, VTN, XRCC5, YBX1, YWHAQ, YWHAZ
Column: 41586_2021_4326_MOESM5_ESM.xlsx-SFV_VLP_human_protein_search-Gene_Symbol
Caption: lipoprotein-associated peptides in purified VLP samples as compared to a VLDL control (Supplementary Table **3**)  Results of mass spectrometry analysis of purified virus-like particles

Genes (381): A2M, ACLY, ACTA2, ACTC1, ACTG1, ACTN4, ACTR1A, AFP, AHCY, AIMP1, AIMP2, ALCAM, ALDH9A1, ANXA7, APOA1, APOC3, APOE, APRT, ARF3, ARF4, ARRDC1, ATIC, ATP1A1, ATP1B3, ATXN10, B4GAT1, BFSP2, BSG, C3, C5, C9, CACNA2D1, CAD, CALM2, CAPZA1, CCDC93, CCT2, CCT3, CCT4, CCT5, CCT6A, CCT6B, CCT7, CCT8, CD81, CDK1, CFL1, CKB, CKMT1A, CLEC11A, CLIC1, CLTA, CLTB, CLTC, CNP, COL4A2, COL6A1, COPA, COPG1, CPN1, CSDE1, CTPS1, CXADR, DARS1, DCAF7, DDX1, DDX17, DDX19A, DDX3X, DDX3Y, DES, DHX15, DHX9, DNAJA1, DNAJA2, DNAJB6, DNAJB8, DSC2, DSG2, DYNC1H1, DYNC1LI1, EEF1A1, EEF1B2, EEF1D, EEF1G, EEF2, EFTUD2, EHD1, EHD3, EHD4, EIF3A, EIF3B, EIF3C, EIF3D, EIF3G, EIF3I, EIF3L, EIF4A2, EIF4A3, EIF4G1, ENAH, ENO1, ENO3, EPHA10, EPRS1, EPS15L1, EZR, F13A1, F5, FASN, FLNA, FN1, FYN, GALNT1, GAPDH, GDI2, GFPT1, GNAI3, GNAS, GNB2, GSN, GSTP1, H2AC12, H2AX, H2AZ2, H2BC3, H2BC9, H3C15, H4C1, HBA1, HBB, HLA-A, HNRNPA0, HNRNPA3, HNRNPF, HNRNPH2, HNRNPH3, HNRNPK, HNRNPL, HNRNPM, HNRNPU, HSP90AA1, HSP90AB1, HSP90B1, HSPA1B, HSPA1L, HSPA2, HSPA5, HSPA8, IARS1, IGF2BP1, IGSF3, IGSF8, IMPDH2, IQGAP1, ITGB1, ITIH1, ITIH2, JAM3, KHDRBS1, KPNA2, KPNB1, LAMB1, LARS1, LGALS3BP, LUC7L2, LUM, MACROH2A2, MARCKS, MARCKSL1, MATR3, MCAM, MLF2, MOV10, MTHFD1, MVB12A, MYH10, MYH9, MYL12A, MYL6, MYO1C, NANS, NAP1L1, NAP1L4, NCOA4, NCR3LG1, NECTIN2, NOP2, NPM1, NUCLEOLIN, NUP205, PABPC1, PABPC4, PACSIN2, PACSIN3, PAFAH1B1, PARP1, PCBP1, PCBP2, PCNA, PDCD6, PDCD6IP, PFKM, PFKP, PFN1, PGD, PGM1, PHGDH, PKM, PPIA, PRKDC, PRMT1, PRMT5, PRPF19, PRPF8, PRSS3, PSMC1, PSMC2, PSMC3, PSMC4, PSMC5, PSMC6, PSMD1, PSMD11, PSMD12, PSMD14, PSMD2, PSMD3, PSMD7, PTGFRN, PTK7, PTPRF, PTPRK, RAB11B, RAB1A, RAB2A, RAB5C, RAB7A, RACK1, RALA, RAN, RANBP1, RAP1A, RARS1, RBM8A, RECQL5, REPS1, RGN, RPL10, RPL13, RPL14, RPL15, RPL18, RPL21, RPL22, RPL23, RPL27, RPL29, RPL3, RPL30, RPL37A, RPL4, RPL5, RPL6, RPL7, RPL7A, RPL8, RPLP0, RPLP1, RPLP2, RPS10, RPS11, RPS13, RPS14, RPS15A, RPS16, RPS17, RPS18, RPS19, RPS2, RPS20, RPS23, RPS24, RPS25, RPS26, RPS27, RPS28, RPS3, RPS4X, RPS4Y1, RPS5, RPS6, RPS8, RPS9, RPSA, RRAS2, RTCB, RTRAF, RUVBL1, RUVBL2, SCAMP1, SCAMP3, SDCBP, SERBP1, SERINC1, SERPINA7, SERPINF1, SET, SF3A1, SF3B1, SF3B2, SF3B3, SF3B4, SH3GL1, SLC1A5, SLC2A1, SLC38A2, SLC39A14, SLC3A2, SLC7A5, SLITRK5, SMC2, SMC3, SMC4, SND1, SNRNP200, SNRPD1, SNX18, SNX9, SRP72, SRRM2, SRSF1, SRSF12, SRSF4, SRSF7, SSRP1, ST13, STRAP, STX4, TARDBP, TCP1, TFG, TFRC, THBS1, THBS3, TLN1, TOP1, TPP2, TRA2A, TRA2B, TRIM26, TRIM28, TSPAN6, TUBA1C, TUBB, TUBB2A, TUBB2B, TUBB3, TUBB4B, TUBB6, UBA1, UBA52, UGDH, UPF1, VAMP2, VAMP3, VCP, VIM, VPS37B, VTN, WDR77, XRCC5, XRCC6, YBX1, YBX3, YWHAB, YWHAE, YWHAG, YWHAQ, YWHAZ, ZC3HAV1
Column: 41586_2021_4326_MOESM5_ESM.xlsx-SINV_VLP_human_protein_search-Gene_Symbol
Caption: lipoprotein-associated peptides in purified VLP samples as compared to a VLDL control (Supplementary Table **3**)  Results of mass spectrometry analysis of purified virus-like particles

Genes (204): A2M, ACTA2, ACTG1, AFP, AHCY, ANP32E, APOA1, APOC2, APOC3, APOE, APRT, ARF3, ASNS, ATP1A1, AXDND1, BSG, C3, CAD, CCT4, CCT6A, CCT7, CD81, CDK1, CFL1, CLTA, CLTC, COPA, DDX3X, DDX3Y, DDX5, DHX9, DNAJB6, DSG2, DYNC1H1, EEF1A1, EEF1G, EEF2, EHD4, EIF3B, EIF3E, EIF4A2, ENO1, ENO3, EPRS1, EZR, F13A1, F5, FASN, FGB, FLNA, FMR1, FN1, FXR1, FXR2, GAPDH, GNAI3, GSN, H2AC12, H2AX, H2BC3, H2BC9, H4C1, HBA1, HBB, HNRNPC, HNRNPCL2, HNRNPF, HNRNPH2, HNRNPH3, HNRNPK, HNRNPM, HNRNPU, HSP90AA1, HSP90AB1, HSP90B1, HSPA1B, HSPA1L, HSPA5, HSPA8, IARS1, IGF2BP1, IGSF8, IMPDH2, ITIH3, JAM3, KPNA2, LARS1, LTV1, LUM, MARCKS, MARCKSL1, MATR3, MLF2, MOV10, MTHFD1, MVB12A, MYH10, MYH9, MYL6, NAP1L1, NAP1L4, NOP2, NUCLEOLIN, PABPC1, PAIP2, PARP1, PCBP2, PDCD6IP, PFN2, PHGDH, PKM, PPP2CA, PRMT5, PRPF8, PRSS2, PRSS3, PSMC2, PSMC3, PSMD11, PTGFRN, RAB1A, RAB7A, RACK1, RAP1A, RECQL5, RPL11, RPL12, RPL13, RPL14, RPL15, RPL18, RPL19, RPL22, RPL27, RPL3, RPL4, RPL5, RPL6, RPL7, RPL7A, RPL8, RPL9, RPLP1, RPLP2, RPS10, RPS14, RPS16, RPS17, RPS18, RPS19, RPS2, RPS20, RPS24, RPS25, RPS28, RPS3, RPS3A, RPS4X, RPS4Y1, RPS5, RPS6, RPS8, RPS9, RPSA, RRAS2, RTRAF, RUVBL1, RUVBL2, SCAMP3, SDCBP, SERBP1, SERPINA7, SERPINF1, SET, SLC1A5, SLC38A2, SLC39A14, SRP14, SRSF1, SRSF6, SRSF7, SRSF9, STRAP, TBR1, THBS1, TRA2A, TRA2B, TRIM26, TUBA1C, TUBA4A, TUBB, TUBB2B, TUBB4B, UBA52, VAMP2, VIM, VPS37B, WDR6, YBX1, YBX3, YWHAE, YWHAQ, YWHAZ, ZC3HAV1
Column: 41586_2021_4326_MOESM5_ESM.xlsx-CHIKV_VLP_human_protein_search-Gene_Symbol
Caption: lipoprotein-associated peptides in purified VLP samples as compared to a VLDL control (Supplementary Table **3**)  Results of mass spectrometry analysis of purified virus-like particles

Genes (326): A2M, ABCE1, ACAP1, ACO1, ACTA2, ACTG1, AFP, AGL, AGTRAP, AHCY, ALDH16A1, ALDH1L1, ANXA11, ANXA7, APOA1, APOA4, APOB, APOC2, APOC3, APOE, APRT, ARF3, ARHGDIA, ASNS, ATIC, ATP1A1, ATP1B3, ATP2B4, BSG, BUB3, C3, C9, CAD, CALM2, CCDC88C, CCT2, CCT3, CCT4, CCT5, CCT7, CCT8, CD81, CDC42, CDK1, CFL1, CKB, CKM, CKMT1A, CLEC11A, CLIC1, CLTA, CLTC, CNP, COL18A1, COL2A1, COL4A2, COL6A1, COL6A3, COMP, COPA, COPB2, COPG1, COPS7B, COPZ1, CPN1, CPNE3, CPNE8, CXADR, DARS1, DDX17, DDX19A, DDX39A, DDX3Y, DES, DHX9, DNAJA1, DYNC1H1, DYNC1LI1, EEF1A1, EEF1D, EEF1G, EEF2, EHD1, EIF3A, EIF3B, EIF3C, EIF3D, EIF3E, EIF3F, EIF3H, EIF3I, EIF3L, EIF4A2, EIF5A, ENO1, ENO3, EPB41L2, EPRS1, EZR, F10, F5, FASN, FERMT3, FGB, FLNA, FLOT1, FLOT2, FN1, GALK1, GAPDH, GART, GDI1, GDI2, GFPT1, GNAI2, GNAI3, GNAS, GNB2, GNG12, GPI, GSN, H2AC12, H2AX, H2AZ2, H2BC3, H2BC9, H3C15, H4C1, HBA1, HBB, HNRNPF, HNRNPH2, HNRNPK, HNRNPM, HSP90AA1, HSP90AB1, HSPA1B, HSPA1L, HSPA2, HSPA5, HSPA8, IARS1, IGF2BP1, IGSF8, IMPDH2, ITGB1, ITIH2, ITIH3, JAM3, KPNA2, KPNB1, LAMA4, LAMB1, LAMB2, LAMC1, LARS1, LDHA, LDHB, LGALS3BP, LUM, MACROH2A1, MAP2K3, MARCKS, MARCKSL1, MAT2A, MATR3, MOV10, MSN, MTHFD1, MTPN, MYH10, MYH9, MYL12A, MYL6, NANS, NAP1L1, NAP1L4, NID1, NID2, NSMCE2, NXN, PABPC1, PARP1, PCBP1, PCBP2, PCNA, PDCD6, PDCD6IP, PFKM, PFN1, PFN2, PGAM1, PGD, PGK1, PGM1, PHGDH, PKM, PPIA, PPIE, PPP2CA, PRDX1, PRDX2, PRKDC, PRMT1, PRMT5, PRSS2, PRSS3, PSMC1, PSMC2, PSMC3, PSMC4, PSMC5, PSMC6, PSMD1, PSMD11, PSMD12, PSMD14, PSMD2, PSMD3, PSMD6, PTGFRN, PXDN, PYGL, RAB10, RAB1A, RAB5C, RAB8A, RACK1, RALA, RAN, RANBP1, RAP1A, RARS1, RGN, RPA1, RPL12, RPL13, RPL14, RPL15, RPL28, RPL3, RPL37A, RPL5, RPL6, RPL7, RPL8, RPLP0, RPLP1, RPLP2, RPS10, RPS14, RPS16, RPS18, RPS19, RPS2, RPS20, RPS25, RPS27, RPS28, RPS3, RPS4X, RPS6, RPS7, RPS8, RPS9, RPSA, RRM1, RTCB, RUVBL1, RUVBL2, SCAMP3, SERBP1, SERINC1, SERPINA7, SERPINF1, SET, SKP1, SLC16A1, SLC1A5, SLC2A1, SLC39A14, SLC3A2, SLC7A5, SRI, SRSF1, SRSF7, ST13, STRAP, TAGLN2, TBR1, TCP1, TFG, TFRC, THBS1, THBS2, THBS3, TLN1, TLN2, TOP1, TPP2, TPR, TRA2B, TRIM28, TRPV3, TSPAN6, TUBA1C, TUBA4A, TUBB, TUBB2B, TUBB4B, UBA1, UBA52, UGDH, VAMP2, VCP, VIM, VPS37B, VTN, WDR1, XRCC6, YBX1, YWHAB, YWHAE, YWHAG, YWHAQ, YWHAZ
Column: 41586_2021_4326_MOESM5_ESM.xlsx-EEEV_VLP_human_protein_search-Gene_Symbol
Caption: lipoprotein-associated peptides in purified VLP samples as compared to a VLDL control (Supplementary Table **3**)  Results of mass spectrometry analysis of purified virus-like particles

Genes (41): APMAP, APOA1, APOA2, APOA4, APOB, APOC1, APOC2, APOC3, APOC4, APOD, APOE, APOF, APOL1, APOM, C1orf56, C3, C4A, C4BPA, CCDC25, CEP89, CLU, CST3, DDX53, FGA, FGB, FGG, IGF1R, KRTDAP, LBP, LCAT, LDLR, LPA, NXN, PCYOX1, PON1, RAB27A, SAA1, SAA2, SAA4, TTR, VTN
Column: 41586_2021_4326_MOESM5_ESM.xlsx-VLDL_human_protein_search-Gene_Symbol
Caption: lipoprotein-associated peptides in purified VLP samples as compared to a VLDL control (Supplementary Table **3**)  Results of mass spectrometry analysis of purified virus-like particles

Paper: PMC8808280
